Gene lists read by software from the paper's tables and supplementary files (Rummagene). Names were converted to human gene symbols, whatever the organism studied; row order is not kept.

Genes (14): FAU, HTR1E, RPS17, RPS18, RPS19, RPS20, RPS21, RPS23, RPS24, RPS25, RPS26, RPS27, RPS28, RPS29
Column: bmjopen-15-10-s001.pdf-6-Unnamed_0

Paper: PMC12516995
